Source: Rummagene, which extracts columns of genes from supplementary tables. Genes are given as human symbols even where the study used another organism, and not in the table's order.

Genes (747): ABCA1, ABCC1, ABCC2, ABL1, ABL2, ACADS, ACE, ACO1, ACOX1, ACP1, ADA, ADAM17, ADM, ADNP2, AGAP3, AGER, AHR, AIF1, AIFM2, AK4, AKR1A1, AKR1B1, AKR1C1, AKR1C3, AKT1, AKT2, ALAD, ALB, ALDH1A1, ALDH2, ALDH3A2, ALDH3B1, ALDH7A1, ALDH9A1, ALOX12, ALOX15, ALOX5, ANXA5, APAF1, APEX1, APOA2, APOD, APP, ARG1, ARL6IP5, ARRB1, ARRB2, ATF3, ATF4, ATF6, ATG4B, ATG4D, ATG7, ATM, ATP13A2, ATP2A2, ATXN3, BACE1, BACH1, BACH2, BAD, BAK1, BANF1, BAX, BBC3, BCL2, BCL2A1, BCL2L1, BCL2L11, BCO2, BECN1, BIRC5, BLVRA, BMAL1, BMF, BMP2, BMP4, BMP6, BNIP3, BRAF, BRCA1, BRF2, BSG, BTRC, C11orf65, C19orf12, CAMK1, CAMK2D, CAMK2G, CAMKK1, CASP1, CASP2, CASP3, CASP4, CASP7, CASP8, CASP9, CAT, CAV1, CBR1, CBS, CCL2, CCN2, CCND1, CCS, CD14, CD163, CD36, CD40, CD44, CDC37, CDH1, CDH13, CDK2, CDK4, CDK6, CDKN1A, CDKN1B, CDKN2A, CDKN2B, CDKN3, CEBPB, CERKL, CFH, CHD6, CHEK1, CHEK2, CHKA, CHUK, CLEC4A, CLU, CNR1, COL1A1, COMT, COQ2, COQ8A, COQ9, COX5A, CREB1, CSNK1D, CST3, CTNNB1, CTSB, CTSD, CTSH, CTSS, CTSZ, CUL3, CXCL1, CXCL8, CYBA, CYCS, CYGB, CYLD, CYP1B1, CYP2E1, CYRIB, DAPK1, DAXX, DCT, DDIT3, DDIT4, DEGS1, DEPP1, DHCR24, DIABLO, DNAH8, DNAJB1, DNAJB2, DNM1L, DNMT1, DPP4, DUOX1, DUSP1, DUSP19, ECPAS, ECSIT, EDN1, EEF1A1, EEF1D, EEF2, EGF, EGLN2, EIF1AD, EIF2AK1, EIF2AK2, EIF2AK3, EIF2AK4, EIF2S1, EIF4E, ELANE, ENC1, ENDOG, ENG, ENO1, ENO2, ENTPD7, EP300, EPAS1, EPHX1, ERBB2, ERCC1, ERCC2, ERCC3, ERCC5, ERCC6, ERCC8, ERMP1, ERN1, ESR1, ESR2, ETFDH, ETV5, EXOC6, EZH2, EZR, FAM120A, FANCC, FANCD2, FANCG, FAS, FASLG, FBXO32, FBXW7, FDXR, FGF2, FKBP4, FLT1, FN1, FNDC5, FOS, FOSB, FOXO1, FTH1, FTL, FXN, FYN, G3BP1, GADD45A, GAPDH, GCH1, GCK, GCLC, GCLM, GDF15, GFAP, GFER, GGT1, GHRL, GLO1, GLRX, GLRX2, GLS, GLUD1, GLUL, GPX1, GPX2, GPX3, GPX4, GPX7, GRB2, GSK3B, GSR, GSS, GSTA4, GSTK1, GSTM1, GSTM2, GSTM3, GSTM4, GSTM5, GSTO1, GSTO2, GSTP1, GSTZ1, H2AX, H4C16, H6PD, HACE1, HAX1, HBEGF, HBG2, HDAC1, HDAC3, HDAC4, HEBP2, HFE, HGF, HIF1A, HMGB1, HMGCR, HMOX1, HMOX2, HP, HPX, HRAS, HSF1, HSP90AA1, HSP90AB1, HSP90B1, HSPA12B, HSPA1B, HSPA1L, HSPA4, HSPA5, HSPA6, HSPA8, HSPB1, HTRA2, HTT, ICAM1, IDE, IDH1, IDH2, IFNG, IGF1R, IGF2, IGFBP7, IKBKB, IL10, IL18, IL1B, IL1RN, IL4, IL6, INPP5D, INSR, IPCEF1, IREB2, IRS1, ISCU, ITGB3, ITIH4, JAK1, JAK2, JUN, JUNB, JUND, KEAP1, KL, KLHDC10, KRAS, KRIT1, KRT1, KRT18, LANCL1, LCN2, LDLR, LEP, LGALS3, LIG3, LMNA, LMNB1, LONP1, LOXL4, LRRK2, LTF, MAFF, MAFK, MAP2K1, MAP2K2, MAP2K3, MAP2K4, MAP3K1, MAP3K5, MAP3K7, MAP4K4, MAPK1, MAPK11, MAPK13, MAPK14, MAPK3, MAPK7, MAPK8, MAPK8IP1, MAPK9, MAPKAPK2, MAPKAPK3, MAPKAPK5, MAPT, MAVS, MC1R, MCL1, MCTP1, MDM2, MDM4, MEAK7, MEF2A, MEFV, MFN2, MGAT3, MGST1, MICB, MIF, MMP1, MMP9, MPO, MPST, MRAS, MSRA, MSRB2, MSRB3, MT1X, MT2A, MT3, MTF1, MTFR1, MTHFR, MTOR, MTR, MUC1, MUTYH, MYB, MYC, NAGLU, NAMPT, NAPRT, NAT1, NCF1, NCF2, NDRG1, NDUFA10, NDUFA3, NDUFA6, NDUFA7, NDUFA8, NDUFA9, NDUFAB1, NDUFAF2, NDUFB10, NDUFB5, NDUFB7, NDUFB8, NDUFB9, NDUFC2, NDUFS1, NDUFS2, NDUFS4, NDUFS6, NDUFS7, NDUFS8, NDUFV2, NDUFV3, NEIL1, NEIL2, NFE2L1, NFE2L2, NFIC, NFIX, NFKB1, NFKBIA, NLRP3, NLRX1, NME1, NME2, NNT, NOL3, NOS2, NOS3, NOTCH1, NPPA, NQO1, NQO2, NR1H2, NR1I2, NR2C2, NR3C1, NR3C2, NR4A2, NRF1, NTHL1, NUCLEOLIN, NUDT1, NUP153, NUP62, OCLN, OGDH, OGG1, OLR1, OPTN, OSER1, OSGIN1, OSGIN2, OXA1L, OXR1, OXSR1, PAK2, PARK7, PARP1, PCNA, PDCD4, PDE5A, PDIA3, PDK1, PEPD, PEX5, PGAM5, PGD, PHB1, PIK3C2A, PIK3CA, PIK3CB, PIK3CG, PIM1, PIN1, PINK1, PKD1, PLA2G4A, PLA2G6, PLA2G7, PLAT, PLAU, PLAUR, PLCG1, PLCG2, PMAIP1, PML, PNKP, PNPT1, POLB, POLG, POMC, PON2, POR, POU2F1, PPARA, PPARD, PPARG, PPARGC1A, PPIA, PPIF, PPIG, PPM1L, PPP3CA, PPP3R1, PPP5C, PRDX1, PRDX2, PRDX3, PRDX5, PRDX6, PRKAA1, PRKAB1, PRKCA, PRKCB, PRKCD, PRKCE, PRKCQ, PRKCZ, PRKD1, PRKD2, PRNP, PSEN1, PSEN2, PSIP1, PSMA7, PSMB5, PTEN, PTGS1, PTGS2, PTK2, PTK2B, PTMA, PTPA, PTPN11, PTX3, PXDN, PXN, PYCR2, PYROXD1, RAC1, RAD50, RAD51, RAD51C, RAF1, RALBP1, RAN, RB1, RBBP4, RBM11, RCAN1, RCC2, RELA, REST, RETN, RING1, RIPK1, RNF112, RORA, RPS6KA4, RPS6KA5, RRM2B, RUNX2, RUNX3, RYR1, S100A8, S100B, SCARB1, SDHB, SDHC, SELENOK, SELENON, SELENOP, SELENOT, SELENOW, SELP, SENP3, SERPINE1, SERPINF1, SESN1, SESN2, SETD2, SETX, SFN, SGK1, SHC1, SIGMAR1, SIN3A, SIRT1, SIRT2, SIRT3, SIRT6, SIVA1, SLC11A2, SLC17A5, SLC19A1, SLC1A3, SLC23A2, SLC25A24, SLC25A27, SLC25A4, SLC2A1, SLC2A4, SLC3A2, SLC40A1, SLC4A11, SLC6A6, SLC7A11, SLC9A1, SLPI, SMAD2, SMAD3, SMAD4, SMARCA4, SMPD2, SNCA, SOAT1, SOD1, SORCS2, SP1, SP3, SPP1, SQSTM1, SRC, SREBF1, ST3GAL4, STAT1, STAT3, STK11, STK24, STK25, STK3, STK39, STK4, SUMO2, SYK, SZT2, TBXA2R, TERF2, TF, TFAM, TFRC, TGFA, TGFB2, TGM2, THBD, THG1L, TIA1, TIPE1, TKT, TLDC2, TLR2, TLR3, TLR4, TMEM161A, TNF, TNFRSF1A, TNFRSF1B, TNFSF10, TOMM70, TOR1A, TP53, TP53INP1, TP63, TPM1, TRAF2, TRAF3, TRAF6, TRAP1, TRIM21, TRIM25, TRIM26, TRPC3, TRPC6, TRPM2, TRPM7, TRPV1, TSPO, TTK, TXN, TXN2, TXNRD1, TXNRD2, TYMP, UBC, UBE2I, UBQLN1, UCHL1, UCP2, UCP3, UNG, URM1, USP7, VCAM1, VDR, VEGFA, VHL, VIM, VKORC1L1, VNN1, VWF, WRN, XBP1, XPC, XPO1, XRCC1, XRCC3, XRCC5, XRCC6, YWHAB, YWHAE, YWHAG, YWHAH, YWHAQ, YWHAZ, ZC3H12A, ZNF622
Column: 41598_2025_2579_MOESM3_ESM.xlsx-S2-Supplementary_Table_S2_SMR_analysis_for_association_between_oxidative_stress-related_gene_expression_and_IPF_in_discovery_cohort; 41598_2025_2579_MOESM3_ESM.xlsx-S2-Unnamed_1; 41598_2025_2579_MOESM3_ESM.xlsx-S3-Supplementary_Table_S3_SMR_analysis_for_association_between_oxidative_stress-related_gene_expression_and_IPF_in_replicated_cohort; 41598_2025_2579_MOESM3_ESM.xlsx-S3-Unnamed_1

Genes (737): ABCA1, ABCB10, ABCC1, ABCC2, ABL1, ABL2, ACADS, ACE, ACO1, ACOX1, ACP1, ADA, ADAM17, ADCYAP1, ADIPOQ, ADM, ADNP2, ADRB3, AGAP3, AGER, AGT, AGTR1, AHR, AIF1, AIFM2, AK4, AKR1A1, AKR1B1, AKR1C1, AKR1C3, AKT1, AKT2, ALAD, ALDH1A1, ALDH2, ALDH3A1, ALDH3A2, ALDH3B1, ALDH7A1, ALDH9A1, ALOX12, ALOX15, ALOX5, AMBP, ANXA5, APAF1, APOA1, APOA5, APOB, APOD, APOE, ARG1, ARG2, ARRB1, ARRB2, ATF3, ATF6, ATG4B, ATG7, ATM, ATP13A2, ATXN3, BACE1, BACH1, BACH2, BAK1, BAX, BBC3, BCHE, BCL2, BCL2A1, BCL2L1, BCL2L11, BCO2, BDNF, BIRC5, BLVRA, BMF, BMP2, BMP4, BMP6, BNIP3, BRAF, BRF2, BSG, BTRC, C19orf12, CA3, CALCA, CAMK1, CAMK2A, CAMK2D, CAMK2G, CAMKK1, CASP2, CASP3, CASP7, CASP8, CASP9, CAT, CAV1, CBR1, CBS, CCL2, CCL20, CCL3, CCL4, CCL5, CCND1, CCS, CD14, CD163, CD36, CD40, CD44, CDC37, CDH1, CDH13, CDK4, CDKN1A, CDKN1B, CDKN3, CEBPB, CFTR, CHD6, CHEK1, CHKA, CHRM2, CHUK, CLU, CNR1, COL1A1, COL1A2, COL2A1, COMT, COQ2, COQ9, COX5A, CP, CREBBP, CRP, CRYAA, CRYAB, CS, CST3, CTNNB1, CTSB, CTSD, CTSH, CTSS, CTSZ, CUL3, CXCL1, CYBA, CYGB, CYLD, CYP1A1, CYP1A2, CYP1B1, CYP2E1, DAPK1, DAXX, DCD, DCT, DDIT4, DEGS1, DHCR24, DKK1, DNAH8, DNAJB1, DNM1L, DPP4, DRD2, DUOX1, DUSP1, DUSP19, E2F1, ECSIT, EDN1, EEF1A1, EEF1D, EGF, EGFR, EGLN2, EGR1, EIF1AD, EIF2AK1, EIF2AK2, EIF2AK3, EIF2AK4, EIF4E, EIF4EBP1, ELANE, ELAVL1, ELN, ENC1, ENDOG, ENG, ENO1, ENO2, ENTPD7, EPAS1, EPHA3, EPHX1, EPO, ERBB2, ERCC1, ERCC2, ERCC3, ERCC5, ERCC6, ERMP1, ERN1, ESR1, ETV5, EXOC6, EZH2, EZR, F2, F3, FABP1, FAM120A, FANCC, FANCG, FAS, FASLG, FBXO32, FBXW11, FBXW7, FGF2, FGF21, FGF7, FLT1, FN1, FNDC5, FOS, FOSB, FOXC1, FOXM1, FOXO1, FOXO3, FOXP2, FTH1, FTMT, FUS, FXN, FYN, GADD45A, GAPDH, GCG, GCK, GCLC, GCLM, GDF15, GDNF, GFAP, GGT1, GHRL, GLO1, GLRX, GLRX2, GLS, GLUL, GPT, GPX1, GPX2, GPX3, GPX4, GPX5, GPX6, GPX7, GPX8, GSR, GSTA1, GSTA2, GSTA4, GSTM2, GSTM3, GSTM4, GSTM5, GSTO2, GSTP1, GSTT1, GSTT2, H6PD, HACE1, HAMP, HBA1, HBG2, HDAC1, HDAC3, HDAC4, HDAC9, HEBP2, HGF, HMGB1, HMGCR, HMOX1, HMOX2, HP, HPX, HRAS, HSF1, HSP90AA1, HSP90AB1, HSPA12A, HSPA12B, HSPA1B, HSPA1L, HSPA2, HSPA5, HSPA6, HSPA8, HSPA9, HSPB1, HTR2A, HTRA2, HTT, IDE, IDH1, IDH2, IFNG, IGF1, IGF1R, IGF2, IGF2BP1, IGFBP7, IKBKB, IL10, IL18, IL1A, IL1B, IL6, INPP5D, INS, INSR, IPCEF1, IREB2, IRS1, ISCU, ITGB3, ITIH4, JAK1, JAK2, JUN, KDR, KEAP1, KL, KNG1, KRAS, KRT1, KRT18, KRT8, LANCL1, LCN2, LDLR, LEP, LGALS3, LIG3, LMNA, LMNB1, LONP1, LOXL4, LPO, LTF, MAFA, MAFF, MAFK, MAP2K1, MAP2K2, MAP2K3, MAP2K4, MAP2K6, MAP2K7, MAP3K1, MAP3K5, MAP3K7, MAP4K4, MAPK1, MAPK10, MAPK11, MAPK12, MAPK13, MAPK3, MAPK7, MAPK8, MAPK8IP1, MAPK9, MAPKAPK2, MAPKAPK3, MAPT, MB, MBL2, MC1R, MCL1, MCTP1, MDM4, MEF2A, MEFV, MFN2, MGAT3, MGST1, MICB, MIF, MMP1, MMP2, MMP3, MMP9, MPO, MRAS, MSRA, MSRB2, MSRB3, MT1A, MT1X, MT2A, MTF1, MTFR1, MTHFR, MTOR, MTR, MUC1, MUC5AC, MYB, NAMPT, NAT2, NCF2, NDRG1, NDUFA10, NDUFA6, NDUFA7, NDUFA9, NDUFB9, NDUFC2, NDUFS2, NDUFS3, NDUFS6, NDUFS7, NDUFS8, NDUFV2, NDUFV3, NEIL1, NEIL2, NEIL3, NFE2L1, NFE2L2, NFIC, NFIX, NFKB1, NFKBIA, NGB, NGF, NLRP3, NLRX1, NME2, NNT, NOL3, NOS1, NOS2, NOS3, NOTCH1, NOTCH3, NOX3, NOX4, NOX5, NPPA, NPPB, NPY, NQO2, NR1H2, NR1I2, NR3C1, NR3C2, NR4A1, NR4A2, NRF1, NTHL1, NUCLEOLIN, NUDT1, NUP62, OCLN, OGDH, OGG1, OLR1, OPTN, OSGIN1, OSGIN2, OXA1L, OXR1, P4HB, PAK2, PARK7, PARP1, PCNA, PDE5A, PDK1, PDLIM4, PDX1, PEPD, PEX5, PGAM5, PGD, PGR, PIK3C2A, PIK3CA, PIM1, PIN1, PINK1, PLA2G2A, PLA2G3, PLA2G4A, PLA2G6, PLA2G7, PLAT, PLAU, PLAUR, PLCG2, PMAIP1, PML, PNKP, PNPT1, POLG, POMC, PON1, PON2, POR, POU2F1, PPARA, PPARD, PPARG, PPARGC1A, PPIA, PPIF, PPM1L, PPP3CA, PPP3R1, PPP5C, PRDX1, PRDX2, PRDX3, PRDX5, PRKAA2, PRKAB1, PRKCA, PRKCB, PRKCD, PRKCE, PRKCG, PRKCQ, PRKCZ, PRKD1, PRKD2, PRMT1, PRNP, PRODH, PSEN1, PSEN2, PSIP1, PSMA7, PTGS1, PTGS2, PTK2, PTK2B, PTPN3, PXDN, PXN, PYCR2, PYROXD1, RAC1, RAD51C, RAF1, RALBP1, RAN, RB1, RBBP4, RBX1, RCAN1, RCC2, REST, RHOA, RING1, RIPK1, RNF112, RORA, RPS27A, RPS6KA4, RRM2B, RUNX2, RUNX3, RYR1, S100B, SAA2, SCARA3, SCARB1, SDHB, SDHC, SELP, SERPINA4, SERPINE1, SERPINF1, SESN1, SESN2, SETD2, SETX, SFN, SFPQ, SGK1, SHH, SIGMAR1, SIRT1, SIRT3, SIRT6, SIVA1, SLC11A2, SLC17A5, SLC19A1, SLC1A1, SLC1A2, SLC1A3, SLC23A1, SLC23A2, SLC25A24, SLC25A27, SLC25A4, SLC2A1, SLC2A4, SLC40A1, SLC4A11, SLC6A3, SLC6A6, SLC7A11, SLC9A1, SMAD2, SMAD3, SMAD4, SMARCA4, SNCA, SOAT1, SOD2, SOD3, SORCS2, SP3, SPP1, SQSTM1, SRC, SREBF1, SRXN1, ST3GAL4, STAT1, STAT3, STK11, STK24, STK25, STK3, STK39, STUB1, SUMO1, SUMO4, SYK, SZT2, TAT, TERF2, TERT, TF, TFAM, TFRC, TGFA, TGFB1, TGFB2, TGM2, TH, THBD, THG1L, TIA1, TIPE1, TJP1, TKT, TLR2, TLR3, TLR4, TMEM161A, TNF, TNFRSF1A, TNFRSF1B, TNFSF10, TNFSF11, TP53INP1, TP63, TPM1, TRAF2, TRAF3, TRAP1, TRIM21, TRIM26, TRIM63, TRPA1, TRPC3, TRPC6, TRPM2, TRPM7, TRPV1, TSPO, TTK, TTPA, TXN2, TXNRD1, TXNRD2, TYMP, TYR, UBC, UBE2I, UCHL1, UCP1, UCP2, UCP3, UGT1A6, URM1, USP7, VCAM1, VDR, VEGFA, VHL, VIM, VNN1, WDR26, WRN, XBP1, XPC, XPO1, XRCC3, XRCC5, YAP1, YWHAB, YWHAH, YWHAQ, YWHAZ, ZC3H12A
Column: 41598_2025_2579_MOESM3_ESM.xlsx-S4-Unnamed_1

Genes (737): ABCA1, ABCB10, ABCC1, ABCC2, ABL1, ABL2, ACADS, ACE, ACO1, ACOX1, ACP1, ADA, ADAM17, ADCYAP1, ADIPOQ, ADM, ADNP2, ADRB3, AGAP3, AGER, AGT, AGTR1, AHR, AIF1, AIFM2, AK4, AKR1A1, AKR1B1, AKR1C1, AKR1C3, AKT1, AKT2, ALAD, ALDH1A1, ALDH2, ALDH3A1, ALDH3A2, ALDH3B1, ALDH7A1, ALDH9A1, ALOX12, ALOX15, ALOX5, AMBP, ANXA5, APAF1, APOA1, APOA5, APOB, APOD, APOE, ARG1, ARG2, ARRB1, ARRB2, ATF3, ATF6, ATG4B, ATG7, ATM, ATP13A2, ATXN3, BACE1, BACH1, BACH2, BAK1, BAX, BBC3, BCHE, BCL2, BCL2A1, BCL2L1, BCL2L11, BCO2, BDNF, BIRC5, BLVRA, BMF, BMP2, BMP4, BMP6, BNIP3, BRAF, BRF2, BSG, BTRC, C19orf12, CA3, CALCA, CAMK1, CAMK2A, CAMK2D, CAMK2G, CAMKK1, CASP2, CASP3, CASP7, CASP8, CASP9, CAT, CAV1, CBR1, CBS, CCL2, CCL20, CCL3, CCL4, CCL5, CCND1, CCS, CD14, CD163, CD36, CD40, CD44, CDC37, CDH1, CDH13, CDK4, CDKN1A, CDKN1B, CDKN3, CEBPB, CFTR, CHD6, CHEK1, CHKA, CHRM2, CHUK, CLU, CNR1, COL1A1, COL1A2, COL2A1, COMT, COQ2, COQ9, COX5A, CP, CREBBP, CRP, CRYAB, CS, CST3, CTNNB1, CTSB, CTSD, CTSH, CTSS, CTSZ, CUL3, CXCL1, CYBA, CYGB, CYLD, CYP1A1, CYP1A2, CYP1B1, CYP2E1, DAPK1, DAXX, DCD, DCT, DDIT4, DEGS1, DHCR24, DKK1, DNAH8, DNAJB1, DNM1L, DPP4, DRD2, DUOX1, DUSP1, DUSP19, E2F1, ECSIT, EDN1, EEF1A1, EEF1D, EGF, EGFR, EGLN2, EGR1, EIF1AD, EIF2AK1, EIF2AK2, EIF2AK3, EIF2AK4, EIF4E, EIF4EBP1, ELANE, ELAVL1, ELN, ENC1, ENDOG, ENG, ENO1, ENO2, ENTPD7, EPAS1, EPHA3, EPHX1, EPO, ERBB2, ERCC1, ERCC2, ERCC3, ERCC5, ERCC6, ERMP1, ERN1, ESR1, ETV5, EXOC6, EZH2, EZR, F2, F3, FABP1, FAM120A, FANCC, FANCG, FAS, FASLG, FBXO32, FBXW11, FBXW7, FGF2, FGF21, FGF7, FLT1, FN1, FNDC5, FOS, FOSB, FOXC1, FOXM1, FOXO1, FOXO3, FOXP2, FTH1, FTMT, FUS, FXN, FYN, GADD45A, GAPDH, GCG, GCK, GCLC, GCLM, GDF15, GDNF, GFAP, GGT1, GHRL, GLO1, GLRX, GLRX2, GLS, GLUL, GPT, GPX1, GPX2, GPX3, GPX4, GPX5, GPX6, GPX7, GPX8, GSR, GSTA1, GSTA2, GSTA4, GSTM2, GSTM3, GSTM4, GSTM5, GSTO2, GSTP1, GSTT1, GSTT2, H6PD, HACE1, HAMP, HBA1, HBG2, HDAC1, HDAC3, HDAC4, HDAC9, HEBP2, HGF, HMGB1, HMGCR, HMOX1, HMOX2, HP, HPX, HRAS, HSF1, HSP90AA1, HSP90AB1, HSPA12A, HSPA12B, HSPA1B, HSPA1L, HSPA2, HSPA5, HSPA6, HSPA8, HSPA9, HSPB1, HTR2A, HTRA2, HTT, IDE, IDH1, IDH2, IFNG, IGF1, IGF1R, IGF2, IGF2BP1, IGFBP7, IKBKB, IL10, IL18, IL1A, IL1B, IL6, INPP5D, INS, INSR, IPCEF1, IREB2, IRS1, ISCU, ITGB3, ITIH4, JAK1, JAK2, JUN, KDR, KEAP1, KL, KNG1, KRAS, KRT1, KRT18, KRT8, LANCL1, LCN2, LDLR, LEP, LGALS3, LIG3, LMNA, LMNB1, LONP1, LOXL4, LPO, LTF, MAFA, MAFF, MAFK, MAP2K1, MAP2K2, MAP2K3, MAP2K4, MAP2K6, MAP2K7, MAP3K1, MAP3K5, MAP3K7, MAP4K4, MAPK1, MAPK10, MAPK11, MAPK12, MAPK13, MAPK3, MAPK7, MAPK8, MAPK8IP1, MAPK9, MAPKAPK2, MAPKAPK3, MAPT, MB, MBL2, MC1R, MCL1, MCTP1, MDM4, MEF2A, MEFV, MFN2, MGAT3, MGST1, MICB, MIF, MMP1, MMP2, MMP3, MMP9, MPO, MRAS, MSRA, MSRB2, MSRB3, MT1A, MT1X, MT2A, MTF1, MTFR1, MTHFR, MTOR, MTR, MUC1, MUC5AC, MYB, NAMPT, NAT2, NCF2, NDRG1, NDUFA10, NDUFA6, NDUFA7, NDUFA9, NDUFB9, NDUFC2, NDUFS2, NDUFS3, NDUFS6, NDUFS7, NDUFS8, NDUFV2, NDUFV3, NEIL1, NEIL2, NEIL3, NFE2L1, NFE2L2, NFIC, NFIX, NFKB1, NFKBIA, NGB, NGF, NLRP3, NLRX1, NME2, NNT, NOL3, NOS1, NOS2, NOS3, NOTCH1, NOTCH3, NOX3, NOX4, NOX5, NPPA, NPPB, NPY, NQO2, NR1H2, NR1I2, NR3C1, NR3C2, NR4A1, NR4A2, NRF1, NTHL1, NUCLEOLIN, NUDT1, NUP62, OCLN, OGDH, OGG1, OLR1, OPTN, OSGIN1, OSGIN2, OXA1L, OXR1, P4HB, PAK2, PARK7, PARP1, PCNA, PDE5A, PDK1, PDLIM4, PDX1, PEPD, PEX5, PGAM5, PGD, PGR, PIK3C2A, PIK3CA, PIM1, PIN1, PINK1, PLA2G2A, PLA2G3, PLA2G4A, PLA2G6, PLA2G7, PLAT, PLAU, PLAUR, PLCG2, PMAIP1, PML, PNKP, PNPT1, POLG, POMC, PON1, PON2, POR, POU2F1, PPARA, PPARD, PPARG, PPARGC1A, PPIA, PPIF, PPM1L, PPP3CA, PPP3R1, PPP5C, PRDX1, PRDX2, PRDX3, PRDX5, PRKAA2, PRKAB1, PRKCA, PRKCB, PRKCD, PRKCE, PRKCG, PRKCQ, PRKCZ, PRKD1, PRKD2, PRMT1, PRNP, PRODH, PSEN1, PSEN2, PSIP1, PSMA7, PTGS1, PTGS2, PTK2, PTK2B, PTPN3, PXDN, PXN, PYCR2, PYROXD1, RAC1, RAD51C, RAF1, RALBP1, RAN, RB1, RBBP4, RBX1, RCAN1, RCC2, REST, RHOA, RING1, RIPK1, RNF112, RORA, RPS27A, RPS6KA4, RRM2B, RUNX2, RUNX3, RYR1, S100B, SAA2, SCARA3, SCARB1, SDHB, SDHC, SELP, SERPINA4, SERPINE1, SERPINF1, SESN1, SESN2, SETD2, SETX, SFN, SFPQ, SGK1, SHH, SIGMAR1, SIRT1, SIRT3, SIRT6, SIVA1, SLC11A2, SLC17A5, SLC19A1, SLC1A1, SLC1A2, SLC1A3, SLC23A1, SLC23A2, SLC25A24, SLC25A27, SLC25A4, SLC2A1, SLC2A4, SLC40A1, SLC4A11, SLC6A3, SLC6A6, SLC7A11, SLC9A1, SMAD2, SMAD3, SMAD4, SMARCA4, SNCA, SOAT1, SOD2, SOD3, SORCS2, SP3, SPP1, SQSTM1, SRC, SREBF1, SRXN1, ST3GAL4, STAT1, STAT3, STK11, STK24, STK25, STK3, STK39, STUB1, SUMO1, SUMO4, SYK, SZT2, TAT, TERF2, TERT, TF, TFAM, TFRC, TGFA, TGFB1, TGFB2, TGM2, TH, THBD, THG1L, TIA1, TIPE1, TJP1, TKT, TLR2, TLR3, TLR4, TMEM161A, TNF, TNFRSF1A, TNFRSF1B, TNFSF10, TNFSF11, TP53INP1, TP63, TPM1, TRAF2, TRAF3, TRAP1, TRIM21, TRIM26, TRIM63, TRPA1, TRPC3, TRPC6, TRPM2, TRPM7, TRPV1, TSPO, TTK, TTPA, TXN2, TXNRD1, TXNRD2, TYMP, TYR, UBC, UBE2I, UCHL1, UCP1, UCP2, UCP3, UGT1A6, URM1, USP7, VCAM1, VDR, VEGFA, VHL, VIM, VNN1, WDR26, WRN, XBP1, XPC, XPO1, XRCC3, XRCC5, YAP1, YWHAB, YWHAG, YWHAH, YWHAQ, YWHAZ, ZC3H12A
Column: 41598_2025_2579_MOESM3_ESM.xlsx-S5-Unnamed_1

Genes (247): ABL1, ACE, ACHE, ACOX1, ACP1, ADA, ADIPOQ, ADM, AGER, AGT, AIF1, AKR1B1, ALDH1A1, ALDH3A1, AMBP, ANXA5, AOC3, APEX1, APOA1, APOA2, APOD, APOE, APOH, APP, ARG1, ARG2, ATXN3, BACH1, BCHE, BCL2, BDNF, BMP6, BSG, C19orf12, CA3, CALCA, CAMKK1, CASP1, CASP3, CASP7, CASP8, CASP9, CAT, CBS, CCL2, CCL20, CCL3, CCL4, CCL5, CCN2, CCS, CD14, CD163, CD36, CD40, CDH1, CDKN1A, CEBPB, CFH, CLEC4A, CLU, COL1A1, COL2A1, COMT, CST3, CTSB, CTSD, CTSH, CTSS, CTSZ, CXCL1, CXCL8, DKK1, DNAJB1, DPP4, EDN1, EGF, EGFR, EIF2AK2, EIF2AK3, ELN, ENG, ENO1, ENO2, EPO, ERBB2, ERN1, EZR, F2, F3, FABP1, FAS, FASLG, FGF2, FGF21, FKBP4, FN1, FOXO1, FXN, GCLM, GDF15, GDNF, GFAP, GFER, GGT1, GHRL, GLO1, GLRX, GSR, GSTA1, GSTA3, GSTM4, GSTP1, HBEGF, HGF, HMOX1, HMOX2, HSPA1A, HSPA2, HSPB1, ICAM1, IFNG, IGF1R, IGFBP7, IL10, IL12B, IL18, IL1RN, IL33, INPP5D, IPCEF1, ITIH4, KDR, KRT18, LCN2, LDLR, LGALS3, LMNB1, LONP1, LPO, MAP2K1, MAPK13, MAPK9, MAPKAPK2, MAVS, MB, MBL2, MICB, MIF, MMP1, MMP3, MMP9, MPO, MSRA, MTR, NAMPT, NAPRT, NCF2, NFKB1, NOS1, NOS2, NOS3, NOTCH1, NOTCH3, NPPB, NPY, OCLN, OLR1, P4HB, PARK7, PARP1, PDE5A, PDIA3, PEPD, PGD, PKD1, PLA2G2A, PLA2G4A, PLA2G7, PLAT, PLAU, PLAUR, POMC, PON1, PON2, PON3, PRDX1, PRDX2, PRDX3, PRDX5, PRDX6, PRKAB1, PRKD2, PTX3, PXN, REG3A, REN, RETN, RRM2B, SAA4, SDHB, SELE, SELENOP, SELP, SERPINA4, SERPINE1, SERPINF1, SHH, SIRT2, SMAD3, SNCA, SOD1, SOD2, SOD3, SORCS2, SPP1, STK4, TF, TFRC, TGFA, TGFB1, TGFB2, TGM2, THBD, TLR3, TLR4, TNF, TNFRSF1A, TNFRSF1B, TNFSF10, TNFSF11, TP53, TRAF2, TREM2, TRIM21, TRIM25, TTR, TXN, TXNRD1, TYMP, TYRP1, UNG, VCAM1, VEGFA, VNN1, VWF, YAP1
Column: 41598_2025_2579_MOESM3_ESM.xlsx-S6-Supplementary_Table_S6_SMR_analysis_for_association_between_oxidative_stress-related_protein_abundance_and_IPF_in_discovery_cohort; 41598_2025_2579_MOESM3_ESM.xlsx-S6-Unnamed_1; 41598_2025_2579_MOESM3_ESM.xlsx-S7-Supplementary_Table_S7_SMR_analysis_for_association_between_oxidative_stress-related_protein_abundance_and_IPF_in_replicated_cohort; 41598_2025_2579_MOESM3_ESM.xlsx-S7-Unnamed_1

Genes (630): ABCA1, ABCB10, ABCC1, ABCC2, ABL1, ABL2, ACADS, ACE, ACO1, ACOX1, ACP1, ADA, ADAM17, ADM, ADNP2, AGAP3, AGER, AHR, AIF1, AIFM2, AK4, AKR1A1, AKR1B1, AKR1C1, AKR1C3, AKT1, AKT2, ALAD, ALDH1A1, ALDH2, ALDH3A2, ALDH3B1, ALDH7A1, ALDH9A1, ALOX12, ALOX15, ALOX5, ANXA5, APAF1, APOA1, APOD, APOE, ARG1, ARG2, ARRB1, ARRB2, ATF3, ATF6, ATG4B, ATG7, ATP13A2, BACE1, BACH1, BACH2, BAK1, BAX, BBC3, BCL2, BCL2A1, BCL2L1, BCL2L11, BCO2, BIRC5, BLVRA, BMF, BMP2, BMP4, BMP6, BNIP3, BRAF, BRF2, BSG, BTRC, C19orf12, CA3, CAMK1, CAMK2D, CAMK2G, CAMKK1, CASP2, CASP3, CASP7, CASP8, CASP9, CAT, CAV1, CBR1, CBS, CCL2, CCND1, CCS, CD14, CD163, CD36, CD40, CD44, CDC37, CDH1, CDH13, CDK4, CDKN1A, CDKN1B, CDKN3, CEBPB, CHD6, CHEK1, CHKA, CHUK, CLU, CNR1, COL1A1, COMT, COQ2, COQ9, COX5A, CP, CREBBP, CS, CST3, CTNNB1, CTSB, CTSD, CTSH, CTSS, CTSZ, CUL3, CXCL1, CYBA, CYGB, CYLD, CYP1B1, CYP2E1, DAPK1, DAXX, DCT, DDIT4, DEGS1, DHCR24, DNAH8, DNAJB1, DNM1L, DPP4, DUOX1, DUSP1, DUSP19, E2F1, ECSIT, EDN1, EEF1A1, EEF1D, EGF, EGLN2, EGR1, EIF1AD, EIF2AK1, EIF2AK2, EIF2AK3, EIF2AK4, EIF4E, EIF4EBP1, ELANE, ELAVL1, ENC1, ENDOG, ENG, ENO1, ENO2, ENTPD7, EPAS1, EPHX1, ERBB2, ERCC1, ERCC2, ERCC3, ERCC5, ERCC6, ERMP1, ERN1, ESR1, ETV5, EXOC6, EZH2, EZR, FAM120A, FANCC, FANCG, FAS, FASLG, FBXO32, FBXW11, FBXW7, FGF2, FLT1, FN1, FNDC5, FOS, FOSB, FOXM1, FOXO1, FOXO3, FTH1, FUS, FXN, FYN, GADD45A, GAPDH, GCK, GCLC, GDF15, GFAP, GGT1, GHRL, GLO1, GLRX, GLRX2, GLS, GLUL, GPT, GPX1, GPX2, GPX3, GPX4, GPX7, GSR, GSTA4, GSTM2, GSTM3, GSTM4, GSTM5, GSTO2, GSTP1, H6PD, HACE1, HBA1, HBG2, HDAC1, HDAC3, HDAC4, HDAC9, HEBP2, HGF, HMGB1, HMGCR, HMOX1, HMOX2, HP, HPX, HRAS, HSF1, HSP90AA1, HSP90AB1, HSPA12B, HSPA1B, HSPA1L, HSPA2, HSPA5, HSPA6, HSPA8, HSPA9, HSPB1, HTRA2, HTT, IDE, IDH1, IDH2, IFNG, IGF1, IGF1R, IGF2, IGFBP7, IKBKB, IL10, IL18, IL1B, IL6, INPP5D, INSR, IPCEF1, IREB2, IRS1, ISCU, ITGB3, ITIH4, JAK1, JAK2, JUN, KEAP1, KL, KRAS, KRT1, KRT18, KRT8, LANCL1, LCN2, LDLR, LEP, LGALS3, LIG3, LMNA, LMNB1, LONP1, LOXL4, LPO, LTF, MAFF, MAFK, MAP2K1, MAP2K2, MAP2K3, MAP2K4, MAP2K6, MAP2K7, MAP3K1, MAP3K5, MAP3K7, MAP4K4, MAPK1, MAPK11, MAPK12, MAPK13, MAPK3, MAPK7, MAPK8, MAPK8IP1, MAPK9, MAPKAPK2, MAPKAPK3, MAPT, MC1R, MCL1, MCTP1, MDM4, MEF2A, MEFV, MFN2, MGAT3, MGST1, MICB, MIF, MMP1, MMP9, MPO, MRAS, MSRA, MSRB2, MSRB3, MT1X, MT2A, MTF1, MTFR1, MTHFR, MTOR, MTR, MUC1, MYB, NAMPT, NCF2, NDRG1, NDUFA10, NDUFA6, NDUFA7, NDUFA9, NDUFB9, NDUFC2, NDUFS2, NDUFS3, NDUFS6, NDUFS7, NDUFS8, NDUFV2, NDUFV3, NEIL1, NEIL2, NEIL3, NFE2L1, NFE2L2, NFIC, NFIX, NFKB1, NFKBIA, NLRP3, NLRX1, NME2, NNT, NOL3, NOS2, NOS3, NOTCH1, NOTCH3, NPPA, NQO2, NR1H2, NR1I2, NR3C1, NR3C2, NR4A1, NR4A2, NRF1, NTHL1, NUCLEOLIN, NUDT1, NUP62, OCLN, OGDH, OGG1, OLR1, OPTN, OSGIN1, OSGIN2, OXA1L, OXR1, P4HB, PAK2, PARK7, PARP1, PCNA, PDE5A, PDK1, PEPD, PEX5, PGAM5, PGD, PIK3C2A, PIK3CA, PIM1, PIN1, PINK1, PLA2G4A, PLA2G6, PLA2G7, PLAT, PLAU, PLAUR, PLCG2, PMAIP1, PML, PNKP, PNPT1, POLG, POMC, PON2, POR, POU2F1, PPARA, PPARD, PPARG, PPARGC1A, PPIA, PPIF, PPM1L, PPP3CA, PPP3R1, PPP5C, PRDX1, PRDX2, PRDX3, PRDX5, PRKAB1, PRKCA, PRKCB, PRKCD, PRKCE, PRKCG, PRKCQ, PRKCZ, PRKD1, PRKD2, PRMT1, PRNP, PSEN1, PSEN2, PSIP1, PSMA7, PTGS1, PTGS2, PTK2, PTK2B, PTPN3, PXDN, PXN, PYCR2, PYROXD1, RAC1, RAD51C, RAF1, RALBP1, RAN, RB1, RBBP4, RBX1, RCAN1, RCC2, REST, RHOA, RING1, RIPK1, RNF112, RORA, RPS27A, RPS6KA4, RRM2B, RUNX2, RUNX3, RYR1, S100B, SCARB1, SDHB, SDHC, SELP, SERPINE1, SERPINF1, SESN1, SESN2, SETD2, SETX, SFN, SFPQ, SGK1, SIGMAR1, SIRT1, SIRT3, SIRT6, SIVA1, SLC11A2, SLC17A5, SLC19A1, SLC1A3, SLC23A1, SLC23A2, SLC25A24, SLC25A27, SLC25A4, SLC2A1, SLC2A4, SLC40A1, SLC4A11, SLC6A6, SLC7A11, SLC9A1, SMAD2, SMAD3, SMAD4, SMARCA4, SNCA, SOAT1, SORCS2, SP3, SPP1, SQSTM1, SRC, SREBF1, ST3GAL4, STAT1, STAT3, STK11, STK24, STK25, STK3, STK39, STUB1, SUMO1, SYK, SZT2, TERF2, TERT, TF, TFAM, TFRC, TGFA, TGFB1, TGFB2, TGM2, THBD, THG1L, TIA1, TIPE1, TKT, TLR2, TLR3, TLR4, TMEM161A, TNF, TNFRSF1A, TNFRSF1B, TNFSF10, TNFSF11, TP53INP1, TP63, TPM1, TRAF2, TRAF3, TRAP1, TRIM21, TRIM26, TRPC3, TRPC6, TRPM2, TRPM7, TRPV1, TSPO, TTK, TXN2, TXNRD1, TXNRD2, TYMP, UBC, UBE2I, UCHL1, UCP2, UCP3, URM1, USP7, VCAM1, VDR, VEGFA, VHL, VIM, VNN1, WDR26, WRN, XBP1, XPC, XPO1, XRCC3, XRCC5, YWHAB, YWHAH, YWHAQ, YWHAZ, ZC3H12A
Column: 41598_2025_2579_MOESM3_ESM.xlsx-S8-Unnamed_1; 41598_2025_2579_MOESM3_ESM.xlsx-S8-Unnamed_2

Genes (221): ACE, ACP1, ADA, ADM, AGER, AIF1, AKR1B1, AKT2, ALDH2, ANXA5, APEX1, APOA2, APOD, APP, ARG1, ATXN3, BACH1, BAX, BCL2L1, BCL2L11, BECN1, BMP4, BMP6, BSG, C19orf12, CAMKK1, CASP1, CASP3, CASP7, CASP8, CASP9, CAT, CBS, CCL2, CCN2, CCS, CD14, CD163, CD36, CD40, CDC37, CDH1, CDKN1A, CEBPB, CFH, CLEC4A, CLU, COL1A1, COMT, CST3, CTSB, CTSD, CTSH, CTSS, CTSZ, CXCL1, CXCL8, DIABLO, DNAJB1, DNAJB2, DPP4, EDN1, EEF1D, EGF, EIF2AK2, EIF2AK3, EIF4E, ENO1, EP300, ERBB2, ERCC1, ERN1, ESR1, EZR, FAS, FASLG, FGF2, FKBP4, FLT1, FN1, FOS, FOSB, FOXO1, GAPDH, GCLM, GDF15, GFAP, GFER, GGT1, GHRL, GLO1, GLRX, GSR, GSTM4, GSTP1, HBEGF, HGF, HIF1A, HMOX1, HMOX2, HRAS, HSPB1, HTRA2, ICAM1, IFNG, IGF1R, IGFBP7, IL10, IL18, IL1RN, IL4, IL6, INPP5D, INSR, IPCEF1, ITIH4, JUN, KRT18, LDLR, LEP, LGALS3, LMNB1, LONP1, MAP2K1, MAP3K5, MAPK13, MAPK9, MAPKAPK2, MAPT, MAVS, MICB, MIF, MMP1, MMP9, MPO, MSRA, MTR, NAMPT, NAPRT, NCF2, NDRG1, NFIC, NFKB1, NME1, NOS2, NOS3, OCLN, PARK7, PARP1, PDE5A, PDIA3, PEPD, PGD, PKD1, PLA2G4A, PLA2G7, PLAT, PLAU, PLAUR, PNPT1, POMC, PON2, PPIF, PPP3R1, PRDX1, PRDX2, PRDX3, PRDX5, PRDX6, PRKAB1, PRKD2, PTEN, PTX3, PXN, RAD51, RETN, RRM2B, RYR1, SCARB1, SDHB, SELENOP, SELP, SERPINE1, SERPINF1, SIRT1, SIRT2, SMAD3, SNCA, SOD1, SORCS2, SPP1, STK11, STK24, STK4, TF, TFRC, TGFA, TGFB2, TGM2, THBD, TIA1, TLR2, TLR3, TNF, TNFRSF1A, TNFRSF1B, TNFSF10, TP53INP1, TRAF3, TRIM21, TRIM25, TRIM26, TXNRD1, TYMP, UNG, VCAM1, VEGFA, VIM, VNN1, VWF, YWHAQ
Column: 41598_2025_2579_MOESM3_ESM.xlsx-S9-Supplementary_Table_S9_The_full_content_of_the_SMR_analysis_results_for_association_between_gene_expression_level_and_protein_abundance_level; 41598_2025_2579_MOESM3_ESM.xlsx-S9-Unnamed_1; 41598_2025_2579_MOESM3_ESM.xlsx-S9-Unnamed_2

Genes (250): ACADS, ACE, ADA, ADCYAP1, AGT, AGTR1, AIF1, AKR1C1, AKR1C3, AKT1, ALAD, ALDH2, ALDH3A2, ALDH7A1, ALDH9A1, ALOX5, ANXA5, APAF1, APOD, APOE, ARG1, ARL6IP5, ARRB1, ARRB2, ATF6, ATG4B, ATG7, BAK1, BANF1, BTRC, CALR, CAMK2A, CAMKK1, CASP7, CASP8, CASP9, CAT, CBR1, CBS, CCS, CD40, CHRM2, CLEC4A, CNR1, COA8, COMT, CSNK1D, CST3, CTSB, CTSH, CTSS, CYP1A1, CYP2E1, DAXX, DCT, DEGS1, DPP4, ECSIT, EIF2AK4, ENDOG, ENO1, ERCC1, ERCC2, ERCC3, ERCC6, ERCC8, ERN1, ESR2, ETFDH, FANCD2, FANCG, FAS, GCH1, GCK, GGT1, GLO1, GLRX, GLS, GLUD1, GPX7, GSS, GSTA1, GSTA2, GSTK1, GSTM1, GSTM2, GSTM3, GSTM4, GSTM5, GSTO1, GSTP1, GSTT2, GSTZ1, H6PD, HAX1, HBG2, HEBP2, HMOX2, HP, HPX, HRAS, HSPA12A, HSPA2, HSPA4, HSPB2, HTR2A, IGF1R, IL18, IRS1, ITIH4, KL, KLHDC10, LANCL1, LGALS3, LIG3, LONP1, MAP2K2, MAP2K4, MAP3K5, MAPK10, MAPK12, MAPK3, MAPK8, MAPK8IP1, MAPK9, MAPKAPK5, MAPT, MAVS, MC1R, MEAK7, MEFV, MFN2, MICB, MIF, MMP1, MSRB2, MT1A, MT1X, MTFR1, MTHFR, NAGLU, NAPRT, NDUFA10, NDUFA3, NDUFA6, NDUFA7, NDUFB10, NDUFC2, NDUFS1, NDUFS8, NDUFV1, NDUFV3, NEIL2, NFE2L1, NGF, NME1, NME2, NME5, NNT, NQO2, OGDH, OPTN, OSER1, PARK7, PARP1, PDK1, PEPD, PEX5, PLA2G6, PNKP, POLG, POMC, PON1, PON2, PON3, POR, PPARGC1A, PPIA, PPP3R1, PPP5C, PRDX1, PRDX2, PRDX5, PRKCA, PRKCD, PRKD2, PRNP, PRODH, PSEN1, PSEN2, PSMB5, PTPA, PYROXD1, RAC1, RAD50, RAD51C, RBM11, RETN, RIPK1, SDHC, SELENOW, SERPINF1, SETD2, SFN, SIGMAR1, SIRT3, SIRT6, SIVA1, SLC17A5, SLC19A1, SLC1A1, SLC25A24, SLC25A27, SLC6A3, SLC6A6, SLC9A1, SMPD2, SORCS2, SP1, STK24, STK4, TFAM, TFRC, TGFB1, TGM2, TMEM161A, TOMM70, TOR1A, TRAP1, TRPC6, TRPM2, TRPV1, TSPO, TTPA, TXNRD2, TYMP, TYRP1, UBE2I, UCHL1, UCP2, URM1, VNN1, WRN, XBP1, XPC, XRCC3, YWHAB, YWHAE, YWHAQ, YWHAZ
Column: 41598_2025_2579_MOESM3_ESM.xlsx-S10-Supplementary_Table_S10_Association_of_tissue-specific_gene_expression_related_to_oxidative_stress_with_IPF; 41598_2025_2579_MOESM3_ESM.xlsx-S10-Unnamed_1

Paper: PMC12218310
